Paper: PMC5032688
Gene lists read by software from the paper's tables and supplementary files (Rummagene). Names were converted to human gene symbols, whatever the organism studied; row order is not kept.

Column: aging-08-1650.nxml--Target_gene
Caption: RT-PCR was synthesized from 0.5 μg of total RNA to a total volume of **1**  Sequences of the qPCR primers used in this studyCOL1A1MMP1MMP2MMP3MMP9TIMP1TIMP2SDC1GAPDH
Genes (9): COL1A1 GAPDH MMP1 MMP2 MMP3 MMP9 SDC1 TIMP1 TIMP2
